Paper: PMC9896980 (part 1 of 3)
Gene lists read by software from the paper's tables and supplementary files (Rummagene). Names were converted to human gene symbols, whatever the organism studied; row order is not kept.

Column: DataSheet_9.xlsx-S9_limma_modmldvsHC_200622-gene_symbol
Caption: mild/moderate to the severe cases. Complete lists of differentially expressed genes are provided in **Supplementary Datasheets S9**  limma_modmldvsHC_200622.txt  Click here for additional data file
Genes (478): ABCA1, ABCA13, ACSM3, ACVRL1, ADAMTS14, ADAMTS2, ADAMTS5, AGRN, AIM2, AJAP1, AKAP12, ALDH1L2, ALOX15, AMPH, ANGPT1, ANKRD22, ANKRD34B, ANKUB1, ANLN, APOBEC3B, APOL6, ARG1, ARHGAP23, ASPM, ATF3, AURKB, AXL, AZU1, B3GALT2, B3GAT1, BAG1, BATF2, BBOF1, BCAM, BCL2L14, BHLHA15, BIRC5, BMAL2, BNIP3L, BPI, BRCA2, BST2, BUB1, BUB1B, C1QA, C1QB, C1QC, C3AR1, CA12, CA8, CACNA2D3, CACNG6, CACNG8, CAMK1D, CAMP, CARMIL3, CAV1, CAVIN3, CCL2, CCL8, CCNA1, CCNA2, CCNB1, CCNB2, CCR1, CCRL2, CD177, CD1C, CD248, CD38, CDC20, CDC25A, CDC45, CDC6, CDCA2, CDCA3, CDCA5, CDH2, CDK1, CDKN1A, CDT1, CEACAM1, CEACAM6, CEACAM8, CEBPD, CENPA, CEP55, CERCAM, CES1, CHEK1, CHST8, CIMAP1B, CKAP2L, CLC, CLEC5A, CLSPN, CMPK2, CNTNAP3, COL5A3, CPA3, CRIP2, CRISP3, CTSL, CXCL10, CYP7B1, CYSLTR2, DCAF12, DDX60, DDX60L, DEFA4, DEPDC1, DEPDC1B, DEPP1, DERL3, DHRS9, DHX58, DLGAP5, DNAAF1, DNAJB5, DSC1, DTL, E2F1, E2F7, E2F8, EGFL7, EIF2AK2, ELANE, ELOVL3, EMP1, ENPP3, ENTPD2, EPB41, EPB42, EPHB2, EPSTI1, ERICH3, ESCO2, ESPL1, ETV7, EXO1, EXOC3L1, EYS, FAM20A, FAP, FBLN2, FBXO39, FBXO6, FBXO7, FCER1A, FCGBP, FCGR1A, FECH, FGF9, FGFR2, FOSL1, FOXC1, FOXM1, FRMD3, G0S2, GALM, GAS6, GATA2, GBP1, GBP6, GGT5, GINS1, GINS2, GLDC, GLDN, GPER1, GPR84, GPRC5D, GRAMD1B, GRIN3A, GTSE1, GZMB, H1-5, H1-6, H2AC11, H2AC12, H2AC13, H2AC14, H2AC15, H2AC16, H2AC4, H2BC11, H2BC13, H2BC14, H2BC15, H2BC17, H2BC18, H2BC3, H2BC5, H2BC9, H3C12, H3C13, H3C2, H3C3, H3C7, H3C8, H4C1, H4C4, H4C8, H4C9, HASPIN, HBA1, HBA2, HDC, HELZ2, HEMGN, HERC5, HERC6, HES4, HESX1, HJURP, HLA-G, HMMR, HP, HPN, HRH4, IFI27, IFI35, IFI44, IFI44L, IFI6, IFIH1, IFIT1, IFIT2, IFIT3, IFIT5, IFITM1, IFITM3, IGF1, IGFBP2, IL10, IL1RN, IL23R, IL27, IL34, IL5RA, IQGAP3, IRF7, ISG15, ITGA7, ITGB8, JCHAIN, JPH4, JUP, KANK2, KCNE1, KCNMA1, KCNN3, KCTD14, KIAA1958, KIF11, KIF18B, KIF20A, KIF2C, KIF4A, KIFC1, KIT, KLHDC7B, KLHDC8B, KRT1, KY, LAMP3, LAP3, LCN2, LGALS1, LGALS3BP, LGALS9, LHFPL2, LIF, LILRB4, LMOD1, LRRN3, LTF, LY6E, LYPD2, MAFB, MAP1LC3B2, MARCHF8, MARCO, MATCAP1, MCEMP1, MCM10, MDK, MELK, MILR1, MIXL1, MKI67, MKRN1, MMP8, MMP9, MOV10, MPO, MS4A4A, MSR1, MT1E, MT2A, MX1, MX2, MYBL2, MYO10, MZB1, NCAPG, NEK2, NELL2, NEXN, NFIX, NOG, NRCAM, NRXN1, NT5DC2, NT5E, NTNG2, NTSR1, OAS2, OAS3, OASL, OLAH, OLFM1, OLFM4, OLIG2, OR2W3, OR52B4, OR52K1, ORC1, OSBP2, OTOF, PARP10, PARP12, PARP14, PARP9, PAX3, PBK, PCSK9, PDGFRB, PDZK1IP1, PHF24, PI3, PID1, PKMYT1, PLEK2, PLPP3, PLSCR1, PLVAP, PML, PMP22, PNPLA1, POLQ, PPARG, PRSS33, PRTN3, PTGDR2, PTGFR, PTPRU, PTTG1, PYCR1, RAB39A, RAD51, RAD54L, RETN, RFX2, RGL1, RIGI, RIN2, RMI2, RNASE1, RNASE2, RPH3A, RPL3L, RPS6KA5, RRM2, RSAD2, RSPH9, RTN1, RTP4, RUFY4, SAMD4A, SAMD9L, SAPCD2, SCO2, SDC1, SDC3, SEC14L4, SELENBP1, SEMA6A, SERPINB10, SERPING1, SEZ6L, SFRP2, SHCBP1, SHISA4, SHISA5, SIGLEC1, SIGLEC11, SIGLEC8, SKA1, SLC12A8, SLC16A10, SLC1A3, SLC26A8, SLC4A10, SLC51A, SLC8A2, SLCO4A1, SMPD3, SNCA, SOCS1, SPATC1, SPATS2L, SPC24, SPC25, SPNS3, STAB1, STAC3, STAT1, STAT2, STRADB, SUCNR1, TAP1, TARM1, TCN1, TCN2, TDRD9, TENM4, TENT5C, TICRR, TIGD3, TIMM10, TK1, TMEM119, TMEM150B, TMEM158, TMEM255A, TMEM92, TMOD1, TMT1B, TNFAIP6, TNFRSF17, TNFSF15, TNNT1, TNS1, TOP2A, TOR1B, TP73, TPPP, TPPP3, TPST1, TPX2, TREML4, TRIM22, TRIM5, TRIM58, TRIM6, TRIM69, TRIM7, TRIP13, TSPAN5, TSPEAR, TTK, TXNDC5, TYMS, UBE2L6, UBQLNL, UCHL1, UHRF1, UPB1, USP18, VAMP5, VSIG10L, WNT7A, XAF1, ZBP1, ZCCHC2, ZNF684, ZWINT

Column: DataSheet_9.xlsx-S9_limma_modmldvsHC_200622-ENSEMBL_gene_ID
Caption: mild/moderate to the severe cases. Complete lists of differentially expressed genes are provided in **Supplementary Datasheets S9**  limma_modmldvsHC_200622.txt  Click here for additional data file
Genes (485): ABCA1, ABCA13, ACSM3, ACVRL1, ADAMTS14, ADAMTS2, ADAMTS5, AGRN, AIM2, AJAP1, AKAP12, ALDH1L2, ALOX15, AMPH, ANGPT1, ANKRD22, ANKRD34B, ANKUB1, ANLN, APOBEC3B, APOL6, ARG1, ARHGAP23, ASPM, ATF3, AURKB, AXL, AZU1, B3GALT2, B3GAT1, BAG1, BATF2, BBOF1, BCAM, BCL2L14, BHLHA15, BIRC5, BMAL2, BNIP3L, BPI, BRCA2, BST2, BUB1, BUB1B, C1QA, C1QB, C1QC, C3AR1, CA12, CA8, CACNA2D3, CACNG6, CACNG8, CAMK1D, CAMP, CARMIL3, CAV1, CAVIN3, CCL2, CCL8, CCNA1, CCNA2, CCNB1, CCNB2, CCR1, CCRL2, CD177, CD1C, CD248, CD38, CDC20, CDC25A, CDC45, CDC6, CDCA2, CDCA3, CDCA5, CDH2, CDK1, CDKN1A, CDT1, CEACAM1, CEACAM6, CEACAM8, CEBPD, CENPA, CEP55, CERCAM, CES1, CHEK1, CHST8, CIMAP1B, CKAP2L, CLC, CLEC5A, CLSPN, CMPK2, CNTNAP3, COL5A3, CPA3, CRIP2, CRISP3, CTSL, CXCL10, CYP7B1, CYSLTR2, DCAF12, DDX60, DDX60L, DEFA4, DEPDC1, DEPDC1B, DEPP1, DERL3, DHRS9, DHX58, DLGAP5, DNAAF1, DNAJB5, DSC1, DTL, E2F1, E2F7, E2F8, EGFL7, EIF2AK2, ELANE, ELOVL3, EMP1, ENPP3, ENTPD2, EPB41, EPB42, EPHB2, EPSTI1, ERICH3, ESCO2, ESPL1, ETV7, EXO1, EXOC3L1, EYS, FAM20A, FAP, FBLN2, FBXO39, FBXO6, FBXO7, FCER1A, FCGBP, FCGR1A, FECH, FGF9, FGFR2, FOSL1, FOXC1, FOXM1, FRMD3, G0S2, GALM, GAS6, GATA2, GBP1, GBP6, GGT5, GINS1, GINS2, GLDC, GLDN, GPER1, GPR84, GPRC5D, GRAMD1B, GRIN3A, GTSE1, GZMB, H1-5, H1-6, H2AC11, H2AC12, H2AC13, H2AC14, H2AC15, H2AC16, H2AC4, H2BC10, H2BC11, H2BC13, H2BC14, H2BC15, H2BC17, H2BC18, H2BC3, H2BC5, H2BC6, H2BC7, H2BC8, H2BC9, H3C12, H3C13, H3C2, H3C3, H3C7, H3C8, H4C1, H4C4, H4C8, H4C9, HASPIN, HBA1, HBA2, HDC, HELZ2, HEMGN, HERC5, HERC6, HES4, HESX1, HJURP, HLA-G, HMMR, HP, HPN, HRH4, IFI27, IFI35, IFI44, IFI44L, IFI6, IFIH1, IFIT1, IFIT2, IFIT3, IFIT5, IFITM1, IFITM3, IGF1, IGFBP2, IL10, IL1RN, IL23R, IL27, IL34, IL5RA, IQGAP3, IRF7, ISG15, ITGA7, ITGB8, JCHAIN, JPH4, JUP, KANK2, KCNE1, KCNMA1, KCNN3, KCTD14, KIAA1958, KIF11, KIF18B, KIF20A, KIF2C, KIF4A, KIFC1, KIT, KLHDC7B, KLHDC8B, KRT1, KY, LAMP3, LAP3, LCN2, LGALS1, LGALS3BP, LGALS9, LHFPL2, LIF, LILRB4, LMOD1, LRRN3, LTF, LY6E, LYPD2, MAFB, MAP1LC3B2, MARCHF8, MARCO, MATCAP1, MCEMP1, MCM10, MDK, MELK, MILR1, MIXL1, MKI67, MKRN1, MMP8, MMP9, MOV10, MPO, MRC2, MS4A4A, MSR1, MT1E, MT2A, MX1, MX2, MYBL2, MYO10, MZB1, NCAPG, NEK2, NELL2, NEXN, NFIX, NOG, NRCAM, NRXN1, NT5DC2, NT5E, NTNG2, NTSR1, OAS1, OAS2, OAS3, OASL, OLAH, OLFM1, OLFM4, OLIG2, OR2W3, OR52B4, OR52K1, ORC1, OSBP2, OTOF, PARP10, PARP12, PARP14, PARP9, PAX3, PBK, PCSK9, PDGFRB, PDZK1IP1, PHF24, PI3, PID1, PKMYT1, PLEK2, PLPP3, PLSCR1, PLVAP, PML, PMP22, PNPLA1, POLQ, PPARG, PRSS33, PRTN3, PTGDR2, PTGFR, PTPRU, PTTG1, PYCR1, RAB39A, RAD51, RAD54L, RETN, RFX2, RGL1, RIGI, RIN2, RMI2, RNASE1, RNASE2, RPH3A, RPL3L, RPS6KA5, RRM2, RSAD2, RSPH9, RTN1, RTP4, RUFY4, SAMD4A, SAMD9L, SAPCD2, SCO2, SDC1, SDC3, SEC14L4, SELENBP1, SEMA6A, SEPTIN4, SERPINB10, SERPING1, SEZ6L, SFRP2, SHCBP1, SHISA4, SHISA5, SIGLEC1, SIGLEC11, SIGLEC8, SKA1, SLC12A8, SLC16A10, SLC1A3, SLC26A8, SLC4A10, SLC51A, SLC8A2, SLCO4A1, SMPD3, SNCA, SOCS1, SPATC1, SPATS2L, SPC24, SPC25, SPNS3, STAB1, STAC3, STAT1, STAT2, STRADB, SUCNR1, TAP1, TARM1, TCN1, TCN2, TDRD9, TENM4, TENT5C, TICRR, TIGD3, TIMM10, TK1, TMEM119, TMEM150B, TMEM158, TMEM255A, TMEM92, TMOD1, TMT1B, TNFAIP6, TNFRSF17, TNFSF15, TNNT1, TNS1, TOP2A, TOR1B, TP73, TPPP, TPPP3, TPST1, TPX2, TREML4, TRIM22, TRIM5, TRIM58, TRIM6, TRIM69, TRIM7, TRIP13, TSPAN5, TSPEAR, TTK, TXNDC5, TYMS, UBE2L6, UBQLNL, UCHL1, UHRF1, UPB1, USP18, VAMP5, VSIG10L, WNT7A, XAF1, ZBP1, ZCCHC2, ZNF684, ZWINT

Column: DataSheet_2.xlsx-S2_limma_Sev4vsHC_170622-gene_symbol
Caption: severity levels 5 and lower. Complete lists of differentially expressed genes are provided in **Supplementary Datasheets S2**  limma_Sev4vsHC_170622.txt  Click here for additional data file
Genes (387): ABCA1, ABCA13, ACSM3, ADAMTS14, ADAMTS2, ADAMTS5, AGRN, AIM2, AJAP1, AKAP12, ALDH1L2, ALOX15, ANGPT1, ANKRD22, ANKUB1, ANLN, APOBEC3B, ARHGAP23, ASPM, ATF3, AURKB, AXL, AZU1, B3GAT1, BAG1, BATF2, BBOF1, BCAM, BCL2L14, BHLHA15, BIRC5, BMAL2, BNIP3L, BPI, BRCA2, BST2, BUB1, BUB1B, C1QA, C1QB, C1QC, C3AR1, CA12, CA8, CACNA2D3, CACNG6, CACNG8, CALHM6, CAMK1D, CAMP, CARMIL3, CAV1, CAVIN3, CCL2, CCL8, CCNA1, CCNA2, CCNB1, CCNB2, CCRL2, CD1C, CD38, CDC20, CDC25A, CDC45, CDC6, CDCA2, CDCA3, CDCA5, CDK1, CDKN1A, CDT1, CEACAM1, CEACAM8, CENPA, CEP55, CERCAM, CES1, CHEK1, CHI3L1, CIMAP1B, CKAP2L, CLC, CLSPN, CMPK2, CNTNAP3, CPA3, CRIP2, CTSL, CXCL10, CYP7B1, CYSLTR2, DCAF12, DDX60, DEFA4, DEPDC1, DEPDC1B, DHX58, DLGAP5, DSC1, DTL, E2F1, E2F7, E2F8, EIF2AK2, ELANE, ELOVL3, EMP1, ENTPD2, EPB41, EPB42, EPHB2, EPSTI1, ERICH3, ESCO2, ESPL1, ETV7, EXO1, EXOC3L1, EYS, FAM20A, FAP, FBLN2, FBXO39, FBXO6, FBXO7, FCER1A, FCGBP, FECH, FGFR2, FOSL1, FOXM1, FRMD3, G0S2, GAS6, GATA2, GBP1, GGT5, GINS1, GINS2, GLDC, GPER1, GPR84, GPRC5D, GRIN3A, GTSE1, GZMB, H1-5, H2AC11, H2AC12, H2AC13, H2AC14, H2AC16, H2AC4, H2BC11, H2BC13, H2BC14, H2BC15, H2BC17, H2BC3, H2BC9, H3C12, H3C13, H3C2, H3C3, H3C7, H3C8, H4C1, H4C4, H4C9, HASPIN, HBA1, HBA2, HDC, HELZ2, HEMGN, HERC5, HERC6, HES4, HESX1, HJURP, HLA-G, HMMR, HP, HRH4, IFI27, IFI35, IFI44, IFI44L, IFI6, IFIH1, IFIT1, IFIT2, IFIT3, IFIT5, IFITM1, IFITM3, IGF1, IL10, IL27, IL5RA, IRF7, ISG15, ITGB4, ITGB8, JCHAIN, JPH4, JUP, KANK2, KCNMA1, KCNN3, KCTD14, KIAA1958, KIF11, KIF18B, KIF20A, KIF2C, KIF4A, KIFC1, KIT, KLHDC7B, KLHDC8B, KRT1, LAG3, LAMP3, LAP3, LCN2, LGALS3BP, LIF, LILRB4, LMOD1, LRRN3, LY6E, LYPD2, MAFB, MARCHF8, MARCO, MCM10, MELK, MILR1, MIXL1, MKI67, MMP8, MOV10, MPO, MPZL1, MRC1, MS4A4A, MSR1, MT1E, MT2A, MX1, MYBL2, MYOM2, MZB1, NCAPG, NEK2, NELL2, NEXN, NOG, NRCAM, NRXN1, NT5DC2, NTNG2, NTSR1, NXF3, OAS2, OAS3, OASL, OLFM4, OLIG2, OR2W3, ORC1, OSBP2, OTOF, PARP10, PARP12, PARP14, PARP9, PAX3, PBK, PDGFRB, PDZK1IP1, PHF24, PI3, PKMYT1, PLEK2, PLSCR1, PLVAP, PML, PMP22, POLQ, PPARG, PRSS33, PRTN3, PTGDR2, PTGFR, PTPRU, PYCR1, RAD54L, RFX2, RGL1, RIN2, RMI2, RNASE1, RNASE2, RPH3A, RPL3L, RRM2, RSAD2, RTP4, RUFY4, SAMD4A, SAMD9L, SAPCD2, SCO2, SDC1, SDC3, SEC14L4, SELENBP1, SERPING1, SEZ6L, SFRP2, SHCBP1, SHISA4, SIGLEC1, SIGLEC8, SKA1, SLC12A8, SLC1A3, SLC8A2, SLCO4A1, SNCA, SOCS1, SPATC1, SPATS2L, SPC24, SPC25, SPNS3, STAB1, STAT2, STRADB, SUCNR1, TARM1, TCN2, TENM4, TENT5C, TICRR, TIMM10, TK1, TMEM150B, TMEM158, TMEM255A, TMOD1, TMT1B, TNFRSF17, TNFRSF9, TNFSF15, TNNT1, TNS1, TOP2A, TOR1B, TP73, TPPP, TPX2, TRIM22, TRIM5, TRIM58, TRIM6, TRIP13, TSPAN5, TSPEAR, TTK, TXNDC5, TYMS, UBE2L6, UBQLNL, UCHL1, UHRF1, UPB1, USP18, VAMP5, XAF1, ZBP1, ZCCHC2, ZNF684, ZWINT

Column: DataSheet_2.xlsx-S2_limma_Sev4vsHC_170622-ENSEMBL_gene_ID
Caption: severity levels 5 and lower. Complete lists of differentially expressed genes are provided in **Supplementary Datasheets S2**  limma_Sev4vsHC_170622.txt  Click here for additional data file
Genes (394): ABCA1, ABCA13, ACSM3, ADAMTS14, ADAMTS2, ADAMTS5, AGRN, AIM2, AJAP1, AKAP12, ALDH1L2, ALOX15, ANGPT1, ANKRD22, ANKUB1, ANLN, APOBEC3B, ARHGAP23, ASPM, ATF3, AURKB, AXL, AZU1, B3GAT1, BAG1, BATF2, BBOF1, BCAM, BCL2L14, BHLHA15, BIRC5, BMAL2, BNIP3L, BPI, BRCA2, BST2, BUB1, BUB1B, C1QA, C1QB, C1QC, C3AR1, CA12, CA8, CACNA2D3, CACNG6, CACNG8, CALHM6, CAMK1D, CAMP, CARMIL3, CAV1, CAVIN3, CCL2, CCL8, CCNA1, CCNA2, CCNB1, CCNB2, CCRL2, CD1C, CD38, CDC20, CDC25A, CDC45, CDC6, CDCA2, CDCA3, CDCA5, CDK1, CDKN1A, CDT1, CEACAM1, CEACAM8, CENPA, CEP55, CERCAM, CES1, CHEK1, CHI3L1, CIMAP1B, CKAP2L, CLC, CLSPN, CMPK2, CNTNAP3, CPA3, CRIP2, CTSL, CXCL10, CYP7B1, CYSLTR2, DCAF12, DDX60, DEFA4, DEPDC1, DEPDC1B, DHX58, DLGAP5, DSC1, DTL, E2F1, E2F7, E2F8, EIF2AK2, ELANE, ELOVL3, EMP1, ENTPD2, EPB41, EPB42, EPHB2, EPSTI1, ERICH3, ESCO2, ESPL1, ETV7, EXO1, EXOC3L1, EYS, FAM20A, FAP, FBLN2, FBXO39, FBXO6, FBXO7, FCER1A, FCGBP, FECH, FGFR2, FOSL1, FOXM1, FRMD3, G0S2, GAS6, GATA2, GBP1, GGT5, GINS1, GINS2, GLDC, GPER1, GPR84, GPRC5D, GRIN3A, GTSE1, GZMB, H1-5, H2AC11, H2AC12, H2AC13, H2AC14, H2AC16, H2AC4, H2BC10, H2BC11, H2BC13, H2BC14, H2BC15, H2BC17, H2BC3, H2BC6, H2BC7, H2BC8, H2BC9, H3C12, H3C13, H3C2, H3C3, H3C7, H3C8, H4C1, H4C4, H4C9, HASPIN, HBA1, HBA2, HDC, HELZ2, HEMGN, HERC5, HERC6, HES4, HESX1, HJURP, HLA-G, HMMR, HP, HRH4, IFI27, IFI35, IFI44, IFI44L, IFI6, IFIH1, IFIT1, IFIT2, IFIT3, IFIT5, IFITM1, IFITM3, IGF1, IL10, IL27, IL5RA, IRF7, ISG15, ITGB4, ITGB8, JCHAIN, JPH4, JUP, KANK2, KCNMA1, KCNN3, KCTD14, KIAA1958, KIF11, KIF18B, KIF20A, KIF2C, KIF4A, KIFC1, KIT, KLHDC7B, KLHDC8B, KRT1, LAG3, LAMP3, LAP3, LCN2, LGALS3BP, LIF, LILRB4, LMOD1, LRRN3, LY6E, LYPD2, MAFB, MARCHF8, MARCO, MCM10, MELK, MILR1, MIXL1, MKI67, MMP8, MOV10, MPO, MPZL1, MRC1, MRC2, MS4A4A, MSR1, MT1E, MT2A, MX1, MYBL2, MYOM2, MZB1, NCAPG, NEK2, NELL2, NEXN, NOG, NRCAM, NRXN1, NT5DC2, NTNG2, NTSR1, NXF3, OAS1, OAS2, OAS3, OASL, OLFM4, OLIG2, OR2W3, ORC1, OSBP2, OTOF, PARP10, PARP12, PARP14, PARP9, PAX3, PBK, PDGFRB, PDZK1IP1, PHF24, PI3, PKMYT1, PLEK2, PLSCR1, PLVAP, PML, PMP22, POLQ, PPARG, PRSS33, PRTN3, PTGDR2, PTGFR, PTPRU, PYCR1, RAD54L, RFX2, RGL1, RIN2, RMI2, RNASE1, RNASE2, RPH3A, RPL3L, RRM2, RSAD2, RTP4, RUFY4, SAMD4A, SAMD9L, SAPCD2, SCO2, SDC1, SDC3, SEC14L4, SELENBP1, SEPTIN4, SERPING1, SEZ6L, SFRP2, SHCBP1, SHISA4, SIGLEC1, SIGLEC8, SKA1, SLC12A8, SLC1A3, SLC8A2, SLCO4A1, SNCA, SOCS1, SPATC1, SPATS2L, SPC24, SPC25, SPNS3, STAB1, STAT2, STRADB, SUCNR1, TARM1, TCN2, TENM4, TENT5C, TICRR, TIMM10, TK1, TMEM150B, TMEM158, TMEM255A, TMOD1, TMT1B, TNFRSF17, TNFRSF9, TNFSF15, TNNT1, TNS1, TOP2A, TOR1B, TP73, TPPP, TPX2, TRIM22, TRIM5, TRIM58, TRIM6, TRIP13, TSPAN5, TSPEAR, TTK, TXNDC5, TYMS, UBE2L6, UBQLNL, UCHL1, UHRF1, UPB1, USP18, VAMP5, XAF1, ZBP1, ZCCHC2, ZNF684, ZWINT

Column: DataSheet_3.xlsx-S3_limma_Sev5vsHC_170622-gene_symbol
Caption: limma_Sev5vsHC_170622.txt  Click here for additional data file
Genes (1098): A3GALT2, ABCA1, ABCA13, ABCB4, ABCD2, ABLIM1, ABLIM3, ABTB3, ACOT11, ACOT9, ACOXL, ACRBP, ACSL1, ACSL6, ACSM3, ACTA2, ACVR1B, ACVR1C, ACVRL1, ADAM12, ADAM23, ADAM9, ADAMTS14, ADAMTS2, ADAMTS5, ADCY4, ADGRD1, ADGRG6, ADM, ADORA2B, AFF3, AGRN, AGTRAP, AIM2, AJAP1, AK5, AKAP12, AKAP6, ALDH1A2, ALDH1L2, ALOX12, ALOX15, ALOX15B, ALOX5AP, ALPK3, AMPD2, AMPH, ANGPT1, ANKRD22, ANKRD34B, ANKRD45, ANKRD9, ANKUB1, ANLN, ANXA3, AOC1, AP3B2, AP5B1, APBA1, APOBEC3A, APOBEC3B, APOL1, APOL4, APOL6, AQP10, AREG, ARG1, ARHGAP23, ARHGAP29, ARHGEF17, ASB2, ASCC2, ASGR2, ASPH, ASPM, ASPRV1, ATF3, ATP2C2, AURKB, AXL, AZU1, B3GALT2, B3GAT1, B4GALT2, B4GALT5, BACE2, BACH2, BAG1, BAK1, BAMBI, BANK1, BATF2, BBOF1, BCAM, BCAT1, BCL2A1, BCL2L14, BCL6, BHLHA15, BICDL2, BIRC5, BMAL2, BMX, BNIP3L, BPI, BRCA2, BRI3, BST1, BST2, BUB1, BUB1B, C10orf105, C12orf42, C1QA, C1QB, C1QC, C1orf226, C3AR1, C4BPA, C5orf47, CA12, CA4, CA8, CACNA1A, CACNA1E, CACNA2D3, CACNB4, CACNG6, CACNG8, CAMK1D, CAMK4, CAMP, CAPG, CAPN13, CAPN5, CARD16, CARD6, CARMIL3, CASS4, CAV1, CAV2, CAVIN3, CCDC141, CCDC71L, CCL2, CCNA1, CCNA2, CCNB1, CCNB2, CCNE1, CCNE2, CCR1, CCR3, CCRL2, CD163, CD177, CD1C, CD1E, CD200R1, CD248, CD274, CD28, CD38, CD4, CD40LG, CD5, CD63, CD96, CDA, CDC20, CDC25A, CDC25C, CDC45, CDC6, CDCA2, CDCA3, CDCA5, CDCA8, CDH2, CDHR3, CDK1, CDKN1A, CDKN1C, CDKN2C, CDT1, CEACAM1, CEACAM6, CEACAM8, CEBPB, CEBPD, CENPA, CEP55, CERCAM, CES1, CFAP298-TCP10L, CHAC1, CHEK1, CHIT1, CHMP5, CHRNA2, CHST8, CIMAP1B, CKAP2L, CKAP4, CLC, CLDN9, CLEC10A, CLEC1B, CLEC4D, CLEC4E, CLEC4F, CLEC5A, CLEC9A, CLIC1, CLIC5, CLMB, CLSPN, CLTCL1, CLU, CMPK2, CMTM1, CMTM5, CNGA4, CNKSR2, CNP, CNR2, CNTNAP2, CNTNAP3, COL17A1, COL19A1, COL4A3, COL5A3, COX6B2, CPA3, CR1, CR2, CRIP2, CRISP3, CRISPLD2, CROCC2, CSMD1, CSRNP1, CST7, CTSA, CTSD, CTSL, CXCL10, CXCR5, CYB5R2, CYP19A1, CYP1B1, CYP7B1, CYSLTR2, DAAM2, DBN1, DBNDD1, DCAF12, DCC, DCHS1, DDAH2, DDIT3, DDIT4, DDX60, DDX60L, DEFA3, DEFA4, DEPDC1, DEPDC1B, DEPP1, DERL3, DHCR24, DHRS9, DHX58, DIAPH3, DLGAP5, DNAAF1, DNAJB5, DOC2B, DOCK1, DOCK4, DOK3, DRAM1, DRAP1, DRC1, DSC1, DTL, DTX3L, DUSP1, DYNC2H1, DYNLT1, DYNLT5, DYRK2, DYSF, DYTN, E2F1, E2F7, E2F8, ECHDC3, EEIG1, EGF, EGFL7, EIF2AK2, ELANE, ELL2, ELOVL3, ELOVL4, EMP1, ENHO, ENPP3, ENTPD2, EPB41, EPB42, EPHA4, EPHB2, EPOP, EPSTI1, ERFE, ERG, ERICH3, ESAM, ESCO2, ESPL1, ETV7, EVPL, EXO1, EXOC3L1, EXOC3L2, EXOSC4, EYS, FAM117B, FAM153A, FAM174B, FAM20A, FAM8A1, FANCA, FAP, FBLN2, FBLN5, FBXO39, FBXO6, FBXO7, FCAR, FCER1A, FCER1G, FCER2, FCGBP, FCGR1A, FECH, FFAR2, FFAR3, FGF13, FGF9, FGFR2, FIGN, FKBP5, FLT3, FLVCR2, FN1, FOLR3, FOS, FOSL1, FOXC1, FOXM1, FPR2, FRMD3, FSBP, FSIP2, FSTL3, FUT7, FXYD2, FXYD7, FZD5, G0S2, GABRR2, GADD45A, GADD45B, GADD45G, GALM, GALNT14, GAS2L1, GAS6, GATA2, GATA3, GBA1, GBP1, GBP3, GBP5, GBP6, GCNT4, GDF15, GDF7, GGH, GGT5, GINS1, GINS2, GLDC, GLDN, GLMP, GNG5, GOLGA8A, GOLGA8B, GP6, GPD2, GPER1, GPR141, GPR146, GPR157, GPR162, GPR183, GPR20, GPR27, GPR34, GPR82, GPR84, GPRC5D, GRAMD1B, GRAMD1C, GRB10, GRIN3A, GRN, GSDMC, GSG1L, GSPT1, GTPBP2, GTSE1, GYG1, GZMB, GZMK, H1-5, H1-6, H2AC11, H2AC12, H2AC13, H2AC14, H2AC15, H2AC16, H2AC21, H2AC4, H2AC6, H2AC7, H2AC8, H2BC11, H2BC12, H2BC13, H2BC14, H2BC15, H2BC17, H2BC18, H2BC21, H2BC3, H2BC5, H2BC9, H3C1, H3C10, H3C11, H3C12, H3C13, H3C2, H3C3, H3C7, H3C8, H4C1, H4C12, H4C14, H4C4, H4C8, H4C9, HASPIN, HBA1, HBA2, HBB, HDC, HECW2, HELZ2, HEMGN, HERC5, HERC6, HES4, HESX1, HJURP, HK3, HLA-DOA, HLA-DQA1, HLF, HMCN1, HMGB2, HMGB3, HMMR, HOOK1, HP, HPCAL4, HPD, HPN, HRH4, HRK, HSPA6, HTATIP2, HTRA3, ID3, IFI16, IFI27, IFI30, IFI35, IFI44, IFI44L, IFI6, IFIH1, IFIT1, IFIT2, IFIT3, IFIT5, IFITM1, IFITM10, IFITM2, IFITM3, IGF1, IGFBP2, IGFBP7, IHO1, IL10, IL18R1, IL18RAP, IL1R2, IL1RN, IL23A, IL23R, IL27, IL34, IL5RA, INAVA, INHBA, INHBB, INPP4B, INSC, INSL3, INSYN2B, IQGAP3, IRAK1BP1, IRAK3, IRF7, IRF9, ISG15, ISM1, ITGA2B, ITGA7, ITGAM, ITGB8, ITLN1, JCHAIN, JDP2, JPH4, JUN, JUP, KANK2, KCND1, KCNE1, KCNG1, KCNG2, KCNH8, KCNJ15, KCNMA1, KCNN3, KCTD14, KIAA0319, KIAA1958, KIF11, KIF18B, KIF1B, KIF20A, KIF2C, KIF4A, KIF5C, KIFC1, KIR2DL4, KIT, KL, KLF1, KLHDC7B, KLHDC8B, KLHL3, KLHL32, KLLN, KLRB1, KNDC1, KPTN, KREMEN1, KRT1, KY, LAMP3, LAP3, LARGE2, LCN2, LGALS1, LGALS3BP, LGALS9, LGALSL, LHFPL2, LHX4, LIF, LILRA4, LILRA5, LILRA6, LILRB4, LILRB5, LMNB1, LMO2, LMOD1, LOC102723475, LOXHD1, LRFN1, LRRN1, LRRN3, LTB4R, LTBP3, LTF, LTK, LY6E, LY6G6C, LYNX1, LYPD2, MAB21L3, MACIR, MAFA, MAFB, MAFG, MANSC1, MAOA, MAOB, MAP1LC3B2, MAP2K6, MAP9, MAPK13, MAPK14, MARCHF8, MARCKS, MARCO, MATCAP1, MCEMP1, MCM10, MDK, MELK, MERTK, MET, MGAM2, MGLL, MGST1, MICU3, MID2, MILR1, MIXL1, MKI67, MKRN1, MMP1, MMP19, MMP8, MMP9, MORN3, MOV10, MPIG6B, MPO, MPZ, MS4A1, MS4A2, MS4A4A, MSRB1, MSRB2, MSRB3, MT1E, MT1F, MT2A, MTARC1, MTF1, MX1, MX2, MXD3, MYBL2, MYBPC3, MYD88, MYL6B, MYL9, MYO10, MYRF, MZB1, N4BP3, NAIP, NAPA, NCAPG, NCAPH, NDRG2, NDST1, NECTIN2, NEK2, NELL2, NEURL1, NEXN, NFIL3, NFIX, NFKBIA, NIPSNAP3B, NMT2, NOD2, NOG, NOS1AP, NPAS2, NR1D1, NR3C2, NR4A1, NRCAM, NRN1, NRXN1, NSG1, NSG2, NT5DC2, NT5DC4, NT5E, NTNG2, NTSR1, NXPH4, OAS2, OAS3, OASL, OLAH, OLFM1, OLFM2, OLFM4, OLIG2, OLR1, OPLAH, OPRL1, OR2B6, OR2W3, OR52B4, OR52H1, OR52I2, OR52K1, OR52K2, OR52M1, ORC1, OSBP2, OSBPL10, OSCAR, OSM, OTOF, P2RY10, PADI4, PADI6, PAIP2B, PAQR6, PAQR8, PARP10, PARP12, PARP14, PARP9, PATJ, PAX3, PBK, PCOLCE2, PCSK9, PDCD1LG2, PDE7B, PDGFRB, PDZK1IP1, PEAK3, PEAR1, PF4, PFKFB2, PFKFB3, PHACTR1, PHC2, PHF11, PHF24, PID1, PIF1, PIK3AP1, PIM3, PITHD1, PKMYT1, PLAAT5, PLAU, PLBD1, PLD4, PLEK2, PLEKHH2, PLK1, PLPP3, PLSCR1, PLSCR2, PLVAP, PLXDC1, PLXNB3, PML, PMP22, PNPLA1, POLQ, POPDC1, PPARG, PPP1R3D, PROK2, PRR16, PRRG4, PRSS33, PRTN3, PRUNE2, PSMF1, PSTPIP2, PTCRA, PTGDR2, PTGFR, PTGR1, PTPN13, PTPRK, PTPRN2, PTPRU, PTTG1, PTX3, PYCR1, QPCT, RAB19, RAB20, RAB24, RAB39A, RAD51, RAD54L, RASGRF2, RASSF6, RCAN3, REC8, RECQL4, REM2, RETN, RGL1, RGL4, RGMA, RHD, RHOBTB1, RIGI, RIN2, RMI2, RNASE1, RNASE2, RNASE3, RNF182, RNF208, ROPN1L, RORC, RPH3A, RPL10, RPL3L, RPS23, RPS6KA5, RRAGD, RRM2, RSAD2, RSPH9, RTN1, RTP4, RUFY4, RUMY1, S100A12, S100A6, S100A8, S100A9, SAMD12, SAMD14, SAMD9, SAMD9L, SAMSN1, SAP30, SAPCD2, SAT1, SATB2, SCN1B, SCN5A, SCN9A, SCO2, SCRG1, SDC1, SDC2, SDK2, SEC14L4, SELENBP1, SELL, SEMA3B, SEMA6A, SERPINB10, SERPING1, SERPINI2, SEZ6L, SFRP2, SH2D1A, SH3PXD2B, SHCBP1, SHFL, SHISA4, SHISA5, SHROOM4, SIGLEC1, SIGLEC10, SIGLEC11, SIGLEC14, SIGLEC5, SIGLEC8, SIPA1L2, SKA1, SLA, SLC12A8, SLC16A10, SLC1A3, SLC22A15, SLC25A39, SLC26A8, SLC29A1, SLC2A14, SLC2A3, SLC38A11, SLC3A2, SLC49A3, SLC4A10, SLC51A, SLC5A9, SLC7A11, SLC8A2, SLC9A4, SLCO2B1, SLCO4A1, SLFN12, SMARCD3, SMIM1, SMIM10L2A, SMIM3, SMPD3, SNCA, SNED1, SOCS1, SOCS3, SOFU1, SORCS2, SP100, SPAG5, SPATC1, SPATS2L, SPC24, SPC25, SPDYC, SPHK1, SPIB, SPNS3, SPON1, SPRED1, SPTLC2, SQOR, SRGAP1, SRGAP3, ST14, ST8SIA1, STAB1, STAC3, STAT1, STAT2, STMN3, STRADB, SUCNR1, SUSD4, SYN2, SYN3, SYNPO, SYT17, TAP1, TARM1, TBC1D2, TBC1D3F, TBC1D4, TBC1D8, TBKBP1, TC2N, TCF7, TCN1, TCN2, TCTN1, TDRD7, TDRD9, TEDC2, TENM1, TENM4, TENT5C, TICRR, TIFAB, TIGD3, TIMM10, TIPE3, TK1, TLR2, TLR5, TMEM119, TMEM123, TMEM140, TMEM144, TMEM150B, TMEM158, TMEM255A, TMEM38A, TMEM45A, TMEM67, TMEM92, TMIGD3, TMOD1, TMT1B, TNFAIP6, TNFRSF17, TNFSF10, TNFSF13B, TNFSF15, TNNT1, TNNT3, TNR, TNS1, TOMM40L, TOP2A, TOR1B, TP53I3, TP73, TPPP, TPPP3, TPST1, TPX2, TRABD2A, TRAFD1, TRAT1, TREML1, TRIB1, TRIM2, TRIM21, TRIM22, TRIM25, TRIM5, TRIM58, TRIM6, TRIM69, TRIM7, TRIM71, TRIP13, TRMT9B, TRPM2, TSHR, TSPAN5, TSPAN9, TSPEAR, TTC9, TTK, TTN, TUB, TUFT1, TXNDC5, TYMP, TYMS, UBASH3A, UBE2C, UBE2L6, UBE2S, UBQLNL, UCHL1, UHRF1, UNC93B1, UPB1, UPP1, USP18, USP44, USP53, VAMP5, VEGFA, VNN1, VPS9D1, VSIG1, VSIG10L, VSIG4, WDR49, WDR86, WFDC1, WNT7A, WSB1, XAF1, XKR3, ZBP1, ZBTB16, ZBTB32, ZBTB46, ZCCHC2, ZDHHC19, ZFP37, ZFYVE9, ZNF366, ZNF429, ZNF438, ZNF608, ZNF684, ZNF703, ZNF860, ZWINT
